Gene lists read by software from the paper's tables and supplementary files (Rummagene). Names were converted to human gene symbols, whatever the organism studied; row order is not kept.

Genes (73): ABCC5, ANKFN1, ANKS1A, APOD, ARHGAP24, CADPS, CAPN2, CAPN8, CFAP74, CPXM2, CREB5, DISP1, FKBP5, GALNT9, GOLT1B, GPR156, GSDME, GSK3B, HECW1, IP6K3, ITGB8, KCNE4, KCNH8, KCNMB2, KRT40, LATS1, LEMD2, LRFN2, LYAR, MAGI2, MCMDC2, MDGA2, MEGF6, MSRB3, MYBPC2, NEK10, NRDE2, OSBPL3, OSBPL6, OTOGL, PARL, PHC3, POU6F2, PPARG, RANBP2, RHBDD1, RNF150, ROBO2, RYR3, SAMD3, SERAC1, SLC8A3, SLCO3A1, SPINK5, SPINK6, SPMIP4, STXBP5L, SYNGAP1, SYNJ2, SYT1, SYT13, TAPBP, TMEM132B, TMEM255B, TNKS, TRABD2B, TULP4, USP7, XRN2, ZBTB20, ZBTB49, ZCCHC4, ZNF121
Column: 41467_2021_22207_MOESM6_ESM.xlsx-Suppl_Data_3-Unnamed_6
Caption: have been previously reported as trait/disease genetic associations in the GWAS catalog55 (Supplementary Data **2**)  Supplementary Data 3

Paper: PMC8027885
